Paper: PMC9812256
Gene lists read by software from the paper's tables and supplementary files (Rummagene). Names were converted to human gene symbols, whatever the organism studied; row order is not kept.

Column: ijo-62-2-05469.nxml--Gene_symbol
Caption: it exhibits faster progression and a shorter course. Numerous circRNAs are dysregulated in SCLC (**Table III**)  Dysregulated circRNAs in small cell lung cancerFLI1ESRP1STXBP5LSATB1SEC31ATHRAP3VAPACARD6TBX5WDR60
Genes (10): CARD6, DYNC2I1, ESRP1, FLI1, SATB1, SEC31A, STXBP5L, TBX5, THRAP3, VAPA
